Paper: PMC5413953 (part 2 of 2)
Gene lists read by software from the paper's tables and supplementary files (Rummagene). Names were converted to human gene symbols, whatever the organism studied; row order is not kept.

Column: ncomms15055-s8.xlsx-DifGenes_PrimedvsNHSM__JasinC8-Gene
Caption: Supplementary Data 7Differential Gene Expression Analysis between primed hESC and NHSM-MEFs hESCs (FC>2, FDR<0.05)
Genes (1319): A1CF, A4GALT, AASS, ABAT, ABCA2, ABCA5, ABTB1, ACAD11, ACAP1, ACBD4, ACE2, ACOT11, ACOT4, ACSM4, ACSS1, ACTA1, ACTC1, ACTRT3, ACY1, ADAD2, ADAMTS16, ADAMTS4, ADAMTS8, ADAP1, ADCY6, ADGRB3, ADGRG6, ADI1, ADM, ADM5, ADORA1, ADORA2A, ADPRH, ADRA2A, ADRA2B, AEBP1, AFP, AGR2, AIF1, AIM2, AKT3, ALDH3B1, ALPK3, AMBP, AMH, AMIGO1, AMIGO2, AMPH, ANGPTL4, ANGPTL6, ANKLE1, ANKRD1, ANKRD24, ANKRD29, ANKRD34B, ANKRD35, ANO1, ANO9, ANXA1, AP1M2, APLNR, APLP1, APOA2, APOB, APOBEC3A, AQP5, ARFGEF3, ARHGAP27, ARHGAP6, ARHGEF19, ARHGEF33, ARK2C, ARMC3, ARMC9, ARNT2, ART5, ARTN, ASAH2, ASB2, ASB5, ASCL5, ASGR1, ASMT, ASPG, ASPHD2, ATP2A3, ATP5MC1, ATP8A1, AURKC, AXIN2, B3GALNT1, B3GALT1, B3GAT1, BACH2, BATF2, BCL2L10, BCL6, BCL6B, BEGAIN, BEND5, BEST2, BEST4, BEX1, BGN, BHLHE40, BHLHE41, BICDL2, BMF, BMP2, BOC, BRSK2, BSND, BSPRY, BTBD17, BTBD8, BTN3A1, BTN3A2, BTNL2, C11orf52, C16orf54, C17orf107, C19orf33, C19orf81, C1QTNF2, C1QTNF4, C1R, C1RL, C1orf210, C20orf96, C2orf80, C2orf81, C3orf22, C3orf70, C5orf63, C6orf132, CA11, CA9, CABP1, CABYR, CACNA1A, CACNA1B, CACNA2D2, CACNA2D4, CACNG6, CACNG7, CACNG8, CADM2, CADM3, CADPS, CADPS2, CALCB, CAPN6, CAPS2, CARD6, CARMIL3, CASTOR1, CATSPER4, CAVIN3, CBLC, CBLN1, CBLN3, CBR3, CBX7, CBX8, CCDC136, CCDC141, CCDC152, CCDC184, CCDC27, CCDC74B, CCDC81, CCDC85A, CCDC88B, CCKBR, CCNA1, CCNG2, CCNP, CD101, CD163L1, CD164L2, CD19, CD200R1L, CD300A, CD300E, CD34, CD40, CD74, CDC42EP5, CDC50B, CDCP1, CDH1, CDH3, CDHR1, CDK2, CDX1, CDYL2, CEBPB, CELF4, CELF5, CEND1, CENPVL1, CFAP300, CFAP91, CFAP95, CFAP96, CGAS, CHAC1, CHCT1, CHD5, CHGA, CHP2, CHRM1, CHRNA4, CHRNE, CHST13, CHST15, CHST9, CHSY3, CIART, CILP2, CISH, CITED2, CLCN1, CLDN3, CLDN4, CLDN7, CLEC11A, CLEC4C, CLEC4G, CLIC6, CLIP2, CLMN, CLUL1, CMKLR1, CNGA1, CNGA4, CNMD, CNPY1, CNPY4, CNR1, CNTN1, CNTN6, CNTNAP1, COL11A1, COL11A2, COL14A1, COL16A1, COL5A2, COL5A3, COL8A2, COL9A1, COMMD3, COMMD3-BMI1, CORO1A, COX7A1, CPNE7, CPT1C, CR2, CRB3, CRCP, CREG2, CRHBP, CRIP3, CRYAB, CRYBB1, CRYBG2, CRYGD, CRYM, CSF2RA, CST4, CST6, CTHRC1, CTIF, CTNNA2, CTTNBP2, CUZD1, CXCL14, CXCL3, CXCL5, CXCL6, CXCR4, CYB561, CYB5R2, CYBRD1, CYP26A1, CYP26C1, CYP2A13, CYP2B6, CYP2R1, CYP4Z1, CYTL1, DACT2, DAZL, DBNDD1, DBNDD2, DCAF12L1, DCLK3, DDAH1, DDIT3, DDR1, DDX25, DDX3Y, DEF6, DENND1C, DENND2D, DHDH, DHRS2, DISP2, DISP3, DLG4, DLK1, DMRTA1, DNAAF11, DNAJA4, DNAJC5G, DNALI1, DPP4, DPPA3, DPPA5, DPYS, DRC12, DRC5, DSCAM, DTX1, DTX3L, DUSP10, DUSP2, DUSP23, DUSP26, DUSP29, DUSP4, DUSP6, DUSP8, ECEL1, ECHDC2, ECHDC3, EDIL3, EDNRB, EFEMP2, EFNA4, EFNB1, EGR3, EHD2, EHHADH, EIF1, EIF1AY, EIF4G1, EME1, EMP1, EMX2, ENHO, ENTPD1, ENTPD2, ENTREP1, EPB41L4B, EPHB6, EPHX3, EPOP, EPS8L1, EPS8L2, ERBB2, ERBB3, EREG, ESPN, ESRP1, ETNK2, ETV1, EVC2, EXPH5, F12, F2RL1, FADS6, FAM110C, FAM111A, FAM114A1, FAM124A, FAM131B, FAM149A, FAM151A, FAM181B, FAM24B, FAM43B, FAM90A1, FAR2, FAT3, FBLL1, FBXO2, FBXO24, FBXO32, FBXO4, FBXO41, FBXO43, FBXO6, FCGR3A, FCHSD1, FCRL5, FER1L5, FERMT1, FEZ1, FEZF1, FGD5, FGF17, FGF18, FHDC1, FHOD1, FILIP1, FIMP1, FLT1, FNDC11, FNDC8, FOXA2, FOXA3, FOXC1, FOXD3, FOXJ1, FOXO6, FOXQ1, FRAT1, FREM1, FREM3, FRRS1L, FSD1, FSTL1, FTCD, FUT9, FXYD7, FZD10, FZD5, GABRA4, GABRA6, GABRB2, GABRD, GABRE, GABRG2, GAD1, GADD45B, GAGE10, GAL3ST1, GALNT3, GALNT9, GARIN1B, GATM, GBX2, GDF15, GDPD1, GDPD2, GFAP, GFRA1, GJC3, GLB1L2, GLB1L3, GLP1R, GLYATL1B, GLYATL2, GMNC, GNA14, GNG11, GNG3, GNG4, GOLT1A, GPR143, GPR160, GPR176, GPR78, GPRASP2, GPRASP3, GPRIN2, GPX2, GRAMD2A, GRAMD2B, GRB7, GREM1, GRHL2, GRIA1, GRID2IP, GRIK5, GRIN2B, GRIN3B, GRM4, GRPEL2, GSDMB, GSDMD, GSTO2, GSTT2B, GUCA1A, GUCY1B1, GYPC, H2AC12, H2AJ, H2BC21, H3C6, H4C3, HAND1, HAPLN3, HBQ1, HCN1, HECA, HENMT1, HEPH, HES1, HES5, HESX1, HEY1, HEYL, HFE, HHEX, HID1, HIF3A, HLA-A, HLA-B, HLA-DMB, HLA-DOA, HLA-DPB1, HLA-F, HLA-G, HMGCS1, HMGN2, HMSD, HMX1, HMX2, HNF4A, HNMT, HOMER3, HOOK1, HOXA1, HOXA7, HOXB1, HOXB13, HOXB2, HPDL, HPGD, HS3ST2, HS3ST3A1, HSD11B1, HSD11B2, HSPA12B, HSPA2, HSPB2, HTATIP2, HTRA1, IBA57, ICA1, ICAM3, IDI1, IDUA, IFI27L2, IFI6, IFIH1, IGFBP2, IGFBP6, IGFBP7, IGSF21, IHH, IL17RE, IL20RA, IL23A, IL27RA, IQSEC2, IQSEC3, IRAK3, IRF6, IRX1, ISG15, ITGA2, ITGA7, ITGB8, ITIH6, ITM2A, ITPR2, ITPRID1, IZUMO2, JPH4, KCNC3, KCNC4, KCND2, KCNE5, KCNG1, KCNG3, KCNH6, KCNJ11, KCNJ8, KCNK17, KCNK6, KCNN2, KCNN4, KCNQ3, KCTD8, KDF1, KDM5D, KHDC1, KHDRBS2, KIAA0408, KIAA0825, KIF12, KIF17, KIF1A, KIF5A, KIT, KIZ, KLHL15, KLHL30, KLHL34, KLK1, KLK10, KLK5, KLK8, KLRD1, KNDC1, KRABD2, KREMEN2, KRTCAP3, KYNU, L1CAM, LAD1, LCA5L, LCK, LDLR, LEF1, LEFTY1, LFNG, LGALS3BP, LGALS7, LGALS7B, LHFPL6, LHX1, LHX5, LIN7A, LINGO3, LMO1, LMO7, LMOD1, LMTK1, LMX1A, LOXHD1, LOXL4, LPL, LRRC3, LRRC34, LRRC3B, LRRIQ4, LRRN2, LTB, LTBP3, LUZP2, LXN, LYNX1, LYPD1, LYPD3, LZTS3, MACC1, MAL2, MALL, MAOA, MAP3K10, MAP7, MAPK11, MAPK13, MARVELD3, MAST1, MAT1A, MATK, MATN4, MBP, MCOLN2, MCTP2, MDH1, MEGF10, MEIOB, MESP1, METTL27, MFAP3L, MFGE8, MFNG, MFSD6L, MGAT4C, MINDY4B, MKRN3, MLPH, MLXIPL, MMP17, MMP23B, MMP9, MOBP, MORN5, MOV10, MOXD1, MPL, MPPED2, MPZ, MRAP2, MROH6, MRPL2, MRPL34, MSANTD1, MT1A, MT1G, MT1H, MT1M, MT2A, MTM1, MTURN, MX1, MX2, MXD4, MYB, MYCBPAP, MYCT1, MYF6, MYH14, MYL7, MYO15B, MYO7A, MYOZ1, N4BP2L1, NAALADL1, NACAD, NAGS, NALF1, NAPRT, NBPF15, NCAN, NCCRP1, NCOA5, NCR1, NDNF, NDRG2, NDRG4, NECAB3, NECTIN4, NEFL, NETO1, NEU4, NEUROD4, NFATC4, NFE2L3, NGFR, NHLRC1, NIN, NIPAL3, NKAIN3, NKD1, NKX3-2, NKX6-1, NLGN4X, NLGN4Y, NMNAT2, NNAT, NOG, NOTO, NOVA2, NPFFR2, NPHS1, NPPC, NPR1, NPTX1, NPY1R, NQO2, NRBP2, NRGN, NRP2, NRXN2, NSG1, NSMCE3, NSUN7, NTF4, NTN4, NUDT8, NUPR1, NXPH3, NYNRIN, OAT, OCIAD2, ODC1, OLFM2, OLFML3, OLR1, ONECUT2, OPRL1, OR52A1, OSBPL10, OSBPL6, OTX1, OVOL1, OXCT2, OXER1, P2RX5, P3H3, P4HA2, P4HTM, PADI1, PADI3, PAIP2B, PALM, PALM3, PAM, PAMR1, PANX2, PAOX, PAQR8, PAQR9, PARD6A, PARP12, PARP14, PAX9, PCDH17, PCDH7, PCDHA1, PCDHB13, PCDHB14, PCDHB16, PCED1B, PCLO, PCOLCE, PCSK4, PDCD4, PDE2A, PDE3A, PDE6B, PDGFB, PDK4, PDZD4, PEG3, PELI2, PER3, PEX11A, PGAM2, PGBDF, PGLYRP2, PGM2L1, PHC1, PHETA2, PHF11, PHYHIP, PIANP, PICALM, PIEZO1, PIEZO2, PIK3CD, PIK3IP1, PIK3R5, PINLYP, PIP5KL1, PIWIL1, PKIB, PKP3, PLAAT5, PLAC9, PLAGL2, PLAU, PLBD1, PLCB2, PLCXD3, PLEKHA4, PLEKHB1, PLEKHG4, PLEKHG4B, PLEKHG5, PLEKHH2, PLEKHN1, PLPP2, PLPPR4, PNCK, PNLIPRP1, PNLIPRP2, PNMA3, PNMA5, PNMA6A, PNMT, PNPLA5, POF1B, POP1, POTEI, POU2AF3, POU2F2, PPIAL4G, PPL, PPP1R1B, PPP1R3C, PPP2R2B, PPP2R2C, PPP2R5B, PRAC1, PRAC2, PRDM6, PRDM7, PRELID2, PRKCB, PROK2, PROKR1, PRR22, PRR5, PRR9, PRRG4, PRRT2, PRSS1, PRSS22, PRSS50, PSAT1, PSG11, PSG5, PSG8, PSG9, PSMB8, PSMB9, PSMD9, PTGES, PTH1R, PTPN5, PTPRZ1, PWWP2B, PXDC1, PYCARD, RAB37, RABGGTB, RAPGEF3, RAPGEF5, RARRES2, RASAL1, RASGRF2, RASGRP2, RASIP1, RASL10A, RASSF2, RAX, RBM20, RBM34, RBM43, RBP1, RBP5, RCAN2, RDM1, REC8, REG1A, REPIN1, RFLNB, RGL3, RGN, RGPD1, RGS17, RHEBL1, RHOH, RHOV, RHPN1, RILPL1, RIMKLA, RIMS4, RIN1, RINL, RLN2, RNASE1, RNF112, RNF175, RNF182, RNF183, RNF208, RNF212, RNF217, RNF43, RNLS, ROBO2, RPRM, RPS28, RPS3A, RPS4Y1, RPS6KA6, RSPO4, RTL9, S100A14, S100A16, S100A6, S100Z, SACK1A, SACK1F, SALL2, SAMD13, SAMD3, SAMHD1, SCAMP5, SCG3, SCG5, SCGB1A1, SCML1, SCN1A, SCN2A, SCNN1G, SCX, SDC2, SDCBP2, SDR42E2, SEC14L6, SEL1L3, SELENOV, SEMA3D, SEMA3F, SEMA5B, SEMA6B, SERINC2, SESN2, SEZ6L2, SFN, SFRP1, SFRP5, SGSM1, SH2D3A, SH2D3C, SH3GL2, SH3GL3, SH3YL1, SHANK2, SHFL, SHISA2, SHISA4, SHISA7, SHOX2, SHROOM1, SIGLEC15, SIPA1L2, SIT1, SIX3, SLC13A5, SLC15A3, SLC16A14, SLC16A7, SLC16A8, SLC17A7, SLC17A9, SLC1A2, SLC1A6, SLC22A17, SLC24A2, SLC25A27, SLC27A2, SLC2A12, SLC2A7, SLC30A3, SLC35G2, SLC38A4, SLC38A5, SLC39A8, SLC43A3, SLC44A5, SLC45A1, SLC48A1, SLC4A11, SLC5A9, SLC6A11, SLC6A17, SLC6A8, SLC7A10, SLC7A11, SLC7A3, SLC7A8, SLC8A2, SLC9A5, SLCO1C1, SLCO4A1, SMIM14, SMIM24, SMOC2, SMTNL1, SMYD2, SNAI2, SNAI3, SNCG, SNPH, SNTB1, SNTG2, SOAT1, SOD3, SORBS2, SOST, SP110, SP5, SP7, SPAG16, SPARCL1, SPATA16, SPATA32, SPATC1, SPEF1, SPEG, SPIN2A, SPINK14, SPINT1, SPMIP5, SPOCK3, SPON2, SPR, SPRED3, SPRY3, SPTSSB, SRY, SSTR1, ST14, ST6GALNAC4, ST6GALNAC5, ST6GALNAC6, ST8SIA2, ST8SIA3, STAC2, STAP2, STMN3, STOM, STX1B, SULT1A2, SVEP1, SYNE4, SYNPO2L, SYP, SYT3, SYT4, SYT5, SYTL2, TAC3, TAC4, TACSTD2, TBX10, TBX6, TC2N, TCEAL2, TCEAL5, TCEAL7, TCF7, TEK, TERF1, TESC, TESMIN, TEX13B, TEX19, TEX28, TFF1, TFR2, TGFA, TGFB1I1, THBS2, THEM5, THNSL2, TIGD4, TIMM17A, TINAGL1, TJP2, TKTL1, TLCD3B, TLDC2, TLE2, TLE5, TLE6, TLR3, TM6SF2, TMC4, TMEM106C, TMEM109, TMEM121B, TMEM125, TMEM130, TMEM145, TMEM178A, TMEM178B, TMEM190, TMEM198, TMEM200A, TMEM221, TMEM238, TMEM26, TMEM42, TMEM54, TMEM59L, TMEM63C, TMEM74B, TMEM86A, TMEM92, TMPRSS2, TMSB15A, TMSB4Y, TMT1A, TNFRSF11A, TNFSF11, TNFSF12, TNFSF12-TNFSF13, TNFSF15, TNK1, TNN, TNNC1, TNNC2, TNNI3, TNNT1, TNS3, TOR4A, TOX3, TPO, TPSG1, TRDN, TRH, TRIM4, TRIM63, TRPC4, TRPM2, TSC22D3, TSEN15, TSGA10IP, TSHZ3, TSNAXIP1, TSPAN18, TSPAN19, TSPAN2, TSPAN7, TSPOAP1, TSPYL5, TSTD1, TTC22, TTC29, TTC39C, TTC9, TTLL6, TTN, TTYH1, TUBA4A, TULP1, TULP2, TYMS, TYRO3, TYRP1, UBA52, UBE2L6, UBE2T, UGT3A1, UNC13A, UNC45B, UNC5A, UPK1A, URGCP, USF1, USH1C, USH2A, USP44, USP6, USP9Y, UTF1, UTP14A, UTY, VAV3, VAX2, VCAM1, VIL1, VILL, VIPR1, VIPR2, VPS37D, VSNL1, VSTM1, VSTM2L, WDR86, WFDC2, WFIKKN1, WIF1, WIPF3, WLS, WNT10B, WNT5A, WNT5B, WNT8A, XG, XKR7, XKRX, YAF2, YBX2, YPEL2, YPEL3, ZBTB3, ZBTB32, ZC3HAV1L, ZDHHC19, ZDHHC22, ZEB1, ZFHX4, ZFP3, ZFP57, ZFY, ZFYVE28, ZIM2, ZMAT4, ZNF135, ZNF208, ZNF219, ZNF22, ZNF257, ZNF280D, ZNF311, ZNF385B, ZNF385D, ZNF454, ZNF469, ZNF521, ZNF528, ZNF552, ZNF555, ZNF572, ZNF577, ZNF578, ZNF585B, ZNF594, ZNF619, ZNF626, ZNF649, ZNF677, ZNF703, ZNF717, ZNF726, ZNF728, ZNF785, ZNF844, ZNF883, ZNF90, ZNF99, ZSCAN1, ZSCAN2, ZSCAN22, ZSWIM4, ZYG11A
